Paper: PMC12106068
Source: Rummagene, which extracts columns of genes from supplementary tables. Genes are given as human symbols even where the study used another organism, and not in the table's order.

Column: 41434_2025_Article_514.nxml-Table_3-ID_code
Genes (6): CCL20, TNFSF11, CCL11, CD40LG, CXCL9, IL2RG

Column: 41434_2025_Article_514.nxml-Table_3-Current_alternative_ID
Genes (7): CCL20, CXCL9, CD40LG, TNFSF11, IFNG, CCL11, IL2RG
